Paper: PMC3149590
Source: Rummagene, which extracts columns of genes from supplementary tables. Genes are given as human symbols even where the study used another organism, and not in the table's order.

Column: 1471-2164-12-362.nxml--Gene
Caption: the other (P < 0.05). The common QTLs were located at SSC 1, 2, **3**  Differentially expressed genes within GWS QTL regionsC6orf211GPD1LGAS2DCIGLIS2TIGD7RAB11FIP3NARFLGNPTGIL1AIL1R1CALB1SCUBE3C6orf89PTPN9CYP11A1EXOSC8KCNMB2MLF1IPSORBS2TM2D2RBPMSFMNL2ARL6IP6CD302GCGRND3STARTNFAIP6ZRANB3
Genes (30): ARL6IP6 C6orf89 CALB1 CD302 CENPU CIAO3 CYP11A1 DCPH1 ECI1 EXOSC8 FMNL2 GAS2 GCG GLIS2 GNPTG GPD1L IL1A IL1R1 KCNMB2 PTPN9 RAB11FIP3 RBPMS RND3 SCUBE3 SORBS2 STAR TIGD7 TM2D2 TNFAIP6 ZRANB3
